Paper: PMC3959693
Gene lists read by software from the paper's tables and supplementary files (Rummagene). Names were converted to human gene symbols, whatever the organism studied; row order is not kept.

Column: jah3-3-e000662.pdf-5-Gene_Symbol
Genes (31): ATP1B1 CAMK2N1 CAND1 CKB ENAH EPS15 HSP90AB1 HSPB8 IGFBP5 ITGB5 KLHL41 MASP1 MAST4 MIF MLLT11 NAA40 PLXNB2 PLXND1 PPP1R9B PSMD8 RBPMS2 RHOB RNF145 SERPINH1 SOAT1 SQSTM1 STXBP1 TMEM63C TSC22D4 TUBB4B VASP

Column: jah3-3-e000662.pdf-6-Table_1_Continued
Genes (34): ABHD1 AGPS ARHGEF10 ARL5A ARL6 ASAH2 CDC16 DNAJC18 DST DYNC1LI2 DYSF EFNB3 FBXW2 GALT HEXA IRF6 ITGB1 ITPR1 LRRC51 LUZP1 MFGE8 MSN MTREX MYCBP NDOR1 NOL8 PABPC4 PPP1R12A RAB11A RCC1 SLC11A2 THOC2 WDR36 ZNF202

Column: jah3-3-e000662.pdf-7-Gene_Symbol
Genes (35): ACADL APPL2 ASB11 ATP5F1E ATP5PB C8B CCNG1 CD80 CHKB DBT DCAKD DNASE2 GMNN GOLGA2 GSTK1 KCNH2 KDM5D LGALS4 MAOB MDH1 MRPL30 MRPL47 MRPL58 MRPS28 NDUFB10 NDUFB2 PDYN PLCXD3 PXMP2 RHD SEMA5B SYNC TCEA3 VEGFD YBX3

Column: jah3-3-e000662.pdf-8-Table_1_Continued
Genes (26): ACIN1 C6 CDC26 CNP COQ10A DLD DPP6 DUS1L ELP1 EPPIN IL20RA KCNB1 MRPS21 NDUFB5 NDUFS6 PARP2 PLCB2 PPP2R2D RBM33 RNASEH2A TIMM10B TMEM126B TRAF4 TRPT1 UBE2G1 UBR4

Column: jah3-3-e000662.pdf-9-Gene_Symbol
Genes (5): ARSA KDM4C LEF1 MRPL1 PCNA

Column: jah3-3-e000662.pdf-11-Symbol
Genes (5): ATP1B1 ITGB5 PLXND1 PPP1R9B VASP

Column: jah3-3-e000662.pdf-12-Table_3_Continued
Genes (5): ATF6B CAMK2N1 ENAH ITGB1 RHOB

Column: jah3-3-e000662.pdf-15-Table_3_Continued
Genes (5): C8B CD80 KCNH2 MAOB MSN

Column: jah3-3-e000662.pdf-16-Symbol
Genes (5): ARSA CISH KCNB1 SYNC YBX3
